Gene lists read by software from the paper's tables and supplementary files (Rummagene). Names were converted to human gene symbols, whatever the organism studied; row order is not kept.

Genes (218): CDC26 CLPP MCAT PDXP ZBTB45 SSBP1 PLEKHJ1 SFT2D1 NAPEPLD DQX1 PAK1 PDE9A DCTPP1 TNFRSF14 ARHGDIA PGPEP1 PTRHD1 HSCB CDK2AP2 RPL18A MRPS21 PSMB10 ZNF622 STAP2 MBLAC1 MYDGF NABP2 FBXW5 RXFP4 NDUFS7 NUTF2 RPS5 CHCHD10 SPMIP4 RPS16 SSNA1 ATP5MF DHRS7B RPUSD1 ACOT8 COX6B2 MCM4 CDK18 AURKAIP1 COA3 APOO C1orf35 ADAT3 BAD CDC42EP5 NDUFB6 NUDT16L1 MALSU1 RACK1 COMMD1 DNPEP SLC6A7 TRIM2 HNRNPAB ATAT1 MICOS10 AMT LGR4 PRDX5 B3GAT3 TMEM9 ALKBH3 EML2 GET4 ELOF1 ABHD3 COG2 ARAF PPP1R35 ZNF414 LRRC61 TBC1D7 ZDHHC16 TMEM89 SUOX CWH43 PFDN6 ZDHHC7 PDE6A AK4 HSD17B8 RPL13 NDC1 SLC35D2 ELOVL6 EEF2KMT SDHAF1 SRPK1 TEDC2 MVD ALYREF GATD1 FAAH CZIB NDUFV2 VAMP8 IFI27L1 MRPL22 MRPS28 BRPF3 CTDSPL UQCC1 BUD23 GAR1 OSGIN1 ANG NUDT8 CLBA1 MAGI3 NDUFS5 C10orf95 COMMD3 GALE PIDD1 ATP6V0B SMCO4 RPS23 PEX11A NUDT12 SATB2 GGCT ROGDI TECR MBNL3 GAPDH MDH1 MRPS35 RAB15 MOB2 LSM4 FOXD2 CA2 PEX26 TOMM40 CINP AACS DNAJA3 BABAM1 RPLP1 ZNF653 RPL28 MINK1 SCAND3 SWI5 ORMDL2 D2HGDH PDK2 KIAA2013 MEST JMJD8 DOC2A GFER CERS6 PRXL2A CTU2 UNG CDPF1 CYP4F12 IL18 VPS4B PAXX GOT2 SLC35D1 SPPL2B GDPD2 DGCR2 SMIM19 PRR5L TGFA TRAPPC1 CMAS DPF3 LENG9 RPS21 RANGRF OSBPL7 TRAF4 DOK1 OCIAD2 CCDC61 HMBS RAVER1 NME3 CHPT1 POLR2E PITPNM3 FAH MRPL17 NMRAL1 YJEFN3 CORO2A FAM234A PDIK1L CIAO3 KAZALD1 PPP4C POLE4 TMEM63A NHEJ1 TFCP2L1 DNAJC17 FZD5 RAC3 ETHE1 GNA11 ACOT4 GNE RIDA BCAT2 ACADSB SYNGR2 UFC1 BORCS8
Column: 41467_2021_24470_MOESM6_ESM.xlsx-C2-Unnamed_3
Caption: Data 3

Genes (219): ZFPL1 RTN4IP1 H2AJ REEP4 TM7SF2 SLC4A4 SLC67A1 ACBD4 SLC39A4 CCHCR1 DHRS4 TXNDC17 LGALS3BP RPS15A TLCD4 POLR2F MYL6 SPIRE2 POLD2 IARS2 ALDH2 TK1 SARNP PYCR1 TMEM54 GSTP1 PADI2 UCHL3 RBM42 ZP3 RPS27 USP54 DNAJC30 ATRAID SIRT5 ZNF511 HIGD1A PDRG1 LLGL2 RCE1 MLEC EXOSC4 XYLB EMC10 SCAMP2 TLDC2 MCU SULT1B1 SPINT1 TMEM164 SLC66A2 NDUFA12 NDUFB9 RASSF7 CLCN2 ZNF91 GSS AKAP5 MYO5C TARBP2 TREX1 UQCRB TRMT61A RPS7 SLC50A1 SOWAHC FASTK TMEM187 STYK1 SERINC5 MGST1 NDUFAF4 FARSB PPP1CA AIMP2 SH3BP1 MRRF SLC39A3 ABHD14B PSMD13 FAR2 RPL8 ZMYND19 FRAT2 PPP1R14B MVP CORO1B NEU4 RNF126 NOPCHAP1 RALY CSTPP1 NIPSNAP2 CANT1 MTFP1 EPPK1 SLC52A3 MRM3 SDF4 CASP7 COG7 COX5A STK39 GP9 CACFD1 MRPL35 TMEM256 RNPEP KGD4 MRPL12 TMEM141 SLC25A1 CRYM MRPL52 AK7 TRAP1 SLC52A2 FAHD2A MLYCD DGUOK TMEM134 SEC61G STX8 COPE SURF1 FARP2 MRPS22 DHRS13 RPP25L KLK1 TP53I3 ALDOA POLR3K RPL14 ME2 NAPA RSPH1 GPS1 C8G BEST4 ERLIN1 PPARA SYTL2 ATP8B1 TMEM222 TMEM63C RPL9 SH3GLB2 P4HTM FAHD1 TMSB10 MRPL1 FASTKD1 CCS IGSF3 NOA1 TMEM258 LIAS PGAP4 ZSWIM5 B3GALT6 RNASEH2A CUTA COPRS RPS29 RAD51 ACAT1 PNPO ZNF768 BZW2 DPP3 EFNA3 TNFSF13 ATP5MJ RPS12 PARS2 MSRB1 H1-0 RAB40C NR2F6 SDHA TRPT1 ACAA1 R3HCC1 MAMDC4 SUCLG1 CD151 UNC13B APOH TOR2A PODXL2 ATP5PB G6PC3 PLPP6 EIF3G PSMB3 GET3 MYORG BPNT1 ARHGAP44 NAA10 PXMP4 MPC2 STEAP3 OGDH C1orf159 SUGCT MKRN1 AIFM1 LCMT1 C5orf52 TIMM44 ABCC3 MAPK3 RBP4 DMTN PSMB1 PLEKHG3 SNRPB
Column: 41467_2021_24470_MOESM6_ESM.xlsx-C2-Unnamed_4
Caption: Data 3

Genes (220): SLC35A1 ZNF219 ABHD11 EIF4EBP1 CD63 SHMT1 QTRT1 RPS15 LPIN3 ARFIP2 PGLS B3GALT4 AHCY ZBTB42 LNX2 ACP6 MRPS11 MOSPD3 UBL5 PDHX TMEM53 PEX11G SPAG1 COX10 RPL7 NDUFB8 RORC DNAL4 REX1BD SMS ZSWIM7 NADSYN1 GALM RPL35A BRCC3 NFKBIL1 BSG CPT1A RPL31 TCEA3 EIF6 HADH ATP6V0E1 NQO1 MRPL11 PRR13 GMPPA TMEM250 PDCD2L ACVR1C TSLIG3C RPLP2 MMP15 CHCHD5 MRPS18A CHAD ECE2 KPTN TMEM219 ATP23 NDFIP2 RNASEH2C TSPO RNASET2 TRADD THOP1 PLCE1 NHLRC1 GCDH ATP7B FXYD3 PAFAH1B3 LFNG IDH3G RPS6KA1 TPRN ACTL10 NUDT1 FUT4 COA4 CCDC85C CPTP C1orf226 GPR15LG TOMM22 CKS1B SELENOO CRACR2B PTGDR NAGLU COMMD9 ERBB2 PLPBP ATP5MC3 MTIF2 RPS3A SNRPA SLC22A23 MRPL53 PFN1 PAFAH2 IL17RC FASTKD4 ROMO1 DCTN2 GGH TMEM254 ENDOD1 BRI3 EFNA5 RAVER2 CHCHD1 PCCB OIP5 COQ4 DDX28 SLC16A5 AIFM2 SLC25A4 FDX2 ENTPD6 DPM3 MTMR11 GPR137 STYXL1 BTBD2 TIMM17B ZNF446 GMNN TRAPPC5 STK16 GSKIP DYRK4 PAWR MTFMT SLC25A26 CHLSN RMDN2 UQCRC2 GLRX5 REPS2 SRA1 BRME1 DDAH1 BLVRB PTDSS2 AKR1A1 MRPS26 MRPS7 NTMT1 SCO2 ESPN GTF3C6 NTPCR PEBP1 THAP7 TMEM42 NANS CEP170B SHTN1 SEPHS2 GARIN5A L2HGDH ATP5MK TMX2 PSMG3 ERP29 PYCR3 MUC12 SLC25A38 STK38 LDHD TSTD1 RPL37A RPSA KIF1C SDHB TACC2 KIF16B KIF13B ZNF32 TEX264 PSKH1 HSD17B11 ATP5MC1 COX6A1 CLIC5 DTYMK SPAG16 COPS9 ADRM1 DDX49 PGAP2 DGCR6L KIFC2 AP2S1 CLTB S100A16 NDUFA1 CCDC47 GRAMD4 PYY TMEM205 HIBCH PLP2 DRC12 RPL12 NDUFA6 FAM162A YBEY PUSL1 MPC1 ALDH6A1 LEFTY1 RNPEPL1 HOOK2 ANAPC11 TP53I11 SGK2 NAT1
Column: 41467_2021_24470_MOESM6_ESM.xlsx-C2-Unnamed_5
Caption: Data 3

Genes (215): CIAO2B THAP3 C14orf93 FAM86B1 PCBD2 TMEM72 SURF2 DCXR ITM2C TRIM36 SLC39A2 CIPC TMEM120A NCLN MMACHC MPST DTX4 NDUFS8 OAZ1 IFRD2 POMT1 GNB2 INO80C DISP2 SNF8 PHKG2 COQ5 PTGES2 ALDH3A1 CPT2 LGALS9C GPI DHRS3 F12 ZNF205 MECR GPD2 SERF2 DERA CASP6 FLYWCH2 RPL37 SMIM14 SYNE4 MRPS12 ATPAF2 KLC4 RPS10 ANKRD9 NIT1 ERGIC3 ACSF2 NDUFA2 PIH1D1 PGAP6 PCK2 RPLP0 UXT GPRC5C PCSK4 TOMM40L FGFR3 PIGT PIWIL4 SIAE TMEM203 INF2 ALDH3A2 NARS2 ZNF581 SOCS6 MRPS25 ANKHD1-EIF4EBP3 CTNNBIP1 BCAP31 C9orf40 PPP2R3A REP15 CCDC12 SDCBP2 BAK1 PTGR2 NDUFC2 RCCD1 PSMD8 DHRS4L2 ZNF587 NRARP CRLS1 SSH3 MRPL33 SNRPD1 RUVBL2 GRTP1 OCEL1 HAUS7 LSM2 ELMO3 YIF1A TOM1L1 CRYL1 NDOR1 DNAJC4 ANO10 DHX32 ALKBH2 TMEM144 MTLN NDUFB10 PHETA1 ADORA2B MIIP ABCD3 SARS2 GSTM4 MICOS13 CLN3 IMMP1L CNPPD1 ACSL5 PPFIA3 URM1 PSME1 GDPD3 MED9 FHDC1 TUBA1C ACAA2 IDH3B XK PKIB PHB1 CBY1 ARFIP1 HOXB5 TUBB4B MPND RABGGTA SHARPIN ZNF468 FARSA CDC34 RHBDD3 CEMP1 MMUT BCL7C SSU72 GCAT UQCRH TMEM223 SNRNP25 NDUFA13 MRPS24 ATG4D NSMCE1 IMP3 MRPL13 NDUFAF2 TPRG1L CCNJL TIGD5 FANK1 NEO1 NIPAL1 COXFA4 NOXO1 NDUFS6 GRAMD1C SNRPD3 DDR1 HDAC1 ATP1A1 AFG3L2 HSPBP1 LAMTOR1 ACO2 BRMS1 RPIA EBPL ZNF579 BTBD6 MRPL55 GALNT3 RIMKLA MRPL4 TTLL6 DBI POLRMT DLD FITM1 ALKBH6 TXNL4A SENP3 INAFM1 LARS2 TRAPPC2L ZNF28 SAC3D1 POLR2G RILP TMEM87B RPL23A MUC20 SGF29 LPCAT3 CCL28 ZNF629 C21orf58 ESRRA NPW CAPNS1 NDUFB3 ANO9 NDUFA10 CA4
Column: 41467_2021_24470_MOESM6_ESM.xlsx-C2-Unnamed_6
Caption: Data 3

Genes (218): FKBPL AP1G2 GPD1L GCHFR MRPL54 LRRC19 RPL39 TTC38 SLC35B3 GALNT12 MRPL47 CAPG TALDO1 TRAIP HDGFL2 RASEF FHIP1A PGAP3 SLC27A4 MROH6 LRIT2 PDXDC1 PRADC1 GRN IMMT EPHX2 RPP14 DCTN3 VDR HOXA2 ZFAND2B HSDL2 TMEM37 CHCHD6 PEX39 P4HB PCYT2 LIN37 ARHGEF5 ITPKA SF3B5 MED16 HRCT1 PIP5K1B STK11 CMBL PSMB6 MAP2K2 DNM2 LANCL3 ETFB IDH3A PGP GGACT JMJD4 RPS24 ZC2HC1C VSIG2 LYPLA2 TOR4A DTX2 NDUFB7 ERLIN2 APEH HPCA BDH1 B4GALNT3 SDHD SCP2 DTWD2 DNPH1 POLR2J AKR7A2 TMEM63B GDPGP1 HYKK OGFOD2 SLX9 ARHGAP39 DECR1 RDH13 EIF3K CDKL1 MGST2 MLST8 DPCD GYG2 HOOK1 SLC22A5 ATP5F1A HRAS DUS1L POLD4 TMEM160 POP4 MYL5 POP5 MRPL21 TSFM TPGS1 STOML2 PTRH2 HMGCR POC1A CD164 PEX7 ENOSF1 SLC26A6 SLC25A23 ABHD17C S100A10 TLCD1 NHERF1 TSPAN17 RPS3 APOBR PPDPF RPS13 ZFTRAF1 PNKD DARS2 AKR7L PPA2 HINT2 MRPL46 PPP1R37 CC2D1A ADAP1 CTNND1 NUDT2 ASPSCR1 STPG1 MRPL15 PYGB RPL3 ZBTB7C GRHPR CMC4 LSR ARPC4 APRT ETFA CYBA MRPL20 UGP2 ZNF837 AKAP7 ADPRHL1 FMO5 MRPL48 B3GNT8 UBOX5 ITPK1 NDUFS1 TTPA WDR25 RPL17 COQ9 CASK TMEM179B AK2 NDUFA7 NOSIP RPA3 RPL11 ZDHHC13 ZSCAN16 NOX1 THEM6 MBOAT1 MIB2 SNRPC ZNF593 DLG3 CYB561 NPM3 MIGA2 IFT43 RPL27A MTM1 SEMA4G VPS25 SLC9A2 DRAP1 LETM1 RPS6 FAM174C HOXB7 NDUFV1 EXPH5 STRADB PXMP2 BKGD SELENOW SLC61A1 MRPL2 CAST UBE2J2 PQBP1 KIF22 TMEM147 BNIP1 HMGA2 RPP25 NOP10 PAK4 NUDT15 TMEM11 C1QTNF12 TUBGCP2 LMAN2 RASAL1 FRYL SCRIB NR2C2AP SIGIRR TOMM7 NIBAN2
Column: 41467_2021_24470_MOESM6_ESM.xlsx-C2-Unnamed_7
Caption: Data 3

Genes (222): C19orf53 LMNTD2 EPS8L2 DMRT2 CNFN RPS26 NEDD4L ELOVL1 ANTKMT EIF3F SPRYD4 UBL4A ACOT2 FH GADD45GIP1 MRPS5 USP30 GALNT7 NUBP2 DHRS11 ALG14 JUP MTIF3 MRPS34 ABHD12 RFNG RPS18 RPS27A SMUG1 RPS27L CIB1 STX4 POLR1H FBXO34 MIS18A DYNLT1 DDT PES1 UBAC1 DYNLRB1 NPFF SUMF1 SLC10A5 LPCAT4 PET100 RPL10 PPP1R16A SLC2A4RG PTPN3 FNBP1L CHMP4A RPS9 MIPOL1 SIRAL1 EFNA4 SDF2 GPT ERMP1 ACOX1 PRELID3B ARV1 CES3 UBL7 AARSD1 PCBD1 RNLS HIGD2A PPP1R7 PIN1 PPARGC1B COQ2 SELENBP1 NAGPA TMED9 AXIN1 COQ8A CD24 ECSIT PPP2R1A CREB3L4 THYN1 CDC25A SKIC8 MMAB MANBAL CCDC159 ECI1 TPMT TRIM11 CHMP1A MAOA CCDC107 ZBTB7B LRR1 VDAC3 METTL2A PIK3R2 RTCB RPL26L1 SLC35F2 ALDH18A1 WDR13 ARRDC1 PAQR5 CFL1 C19orf25 CEP70 DLAT MRPL34 CCDC51 JAGN1 ASAP3 TACO1 GPX4 ZGLP1 SLC25A10 ERAL1 TSSC4 GLOD4 NME2 FIS1 SNRNP35 FAM117B SAMD13 NDUFA3 RAB3IP CAPN15 MMP28 ALG1 PSENEN BCS1L FBXL15 VDAC2 RIPK3 LYSET METTL26 DNAI4 MRPS17 POLR2I TLN2 TSPAN1 UQCC3 C5orf63 TMEM52 PAM16 RPL41 ATP9A NUDT6 GPX1 TMEM9B ISCA2 SLC25A11 MAGIX CCDC124 TMEM98 LGALS9B ERLN ARHGAP32 USF2 EFNB1 CAPN5 ZNF775 HR TFPT RABL6 COASY CHCHD3 NDUFA11 PLA2G12A ABR PDSS2 RPL27 SMIM20 TMEM208 GOLPH3L DUSP23 EMC3 PRXL2B PPIP5K1 ARHGAP27 RPS6KB2 HPDL CLMN RPL23 NAPRT VRK3 RETSAT ARSD SLC25A13 PRKACB POLR2L CUEDC2 HOXB6 UGT8 ACY1 TFB1M PPP1R14C ARHGEF10L AGFG2 ENTPD5 OCRL RNF223 C6orf136 CRB2 RPL32 DAD1 STXBP2 CMC1 CA1 RPL18 PARM1 COX17 GEMIN7 GATD3 GUCA2B ACSM3 SPSB2 MANSC1 MRPS33 ERI3 STAC3 FAAP20
Column: 41467_2021_24470_MOESM6_ESM.xlsx-C2-Unnamed_8
Caption: Data 3

Genes (221): HK2 MRPL40 RAB32 IP6K2 GFUS SVBP MESP1 TNK1 PREP CDKN2B NXPE4 COX8A ATIC BLCAP MZT2B UQCRQ NR5A2 IHH PEMT ZNRD2 DDRGK1 GIPC2 TYSND1 SNX7 TOR1B ZNF787 PPP1R36 AUH ICA1 MYO1D SYNJ2BP EXOSC7 CHMP6 GUK1 BAX GHITM DMAC1 PFKFB2 PANK1 IVD AP1S1 MTARC1 NUDT18 MRPL27 GSTO1 STOML1 HTATIP2 TSPAN3 SPRYD7 E2F2 MACROD1 HMOX2 FBXW4 MGST3 ZSWIM1 TIMCC TMC4 CLDND2 TLCD2 ENDOG NSUN5 TMEM101 MSRA SCIN CES2 COA6 CARD19 GIPC1 C16orf95 TMEM168 PSMB7 ANXA11 MCRIP2 PPIA PLXNB1 HOXA3 CNNM4 VPS28 GATB AUP1 SF3B4 RNH1 KCTD5 TRPM4 SNRPF MAD2L1BP CDC42BPG NOXA1 LSM3 KLHDC3 EIPR1 ILDR1 WDR83 DECR2 RPL24 NET1 ITPA NELFE VILL ATP5MC2 CTU1 NEK3 HCCS TXN2 SIRT7 ARL6IP4 SURF6 UQCR10 CNKSR1 UQCR11 MMP24 LRRC75B CYB561D2 BEST2 ZNF552 RRP9 TSPAN6 PCCA PDSS1 P2RX4 PSMG4 EBNA1BP2 CA7 MAVS SLC51B EIF4E2 PPARGC1A CLDN8 DOLPP1 SH2D3A PYM1 SLC25A15 EEF1G NDUFB11 NDUFB1 MPDU1 RP9 ECHDC2 HMGCL SIRT6 ZBTB3 TMA7 FRMD1 MRPL24 RPL5 MED19 TUFM PARK7 UQCC4 GATA6 SAT2 PIGN NT5C MTX2 ZNF784 LPAR5 SULT1A2 CHKB C1orf50 LNX1 ACVR1B ATP13A4 BAG1 ANKEF1 ZNF440 UROD HINT1 KLK3 LGALS3 WASL SPSB3 FBXW9 DMAP1 HARS2 ERI2 MIEN1 SGSM3 ATPAF1 RPL36A LAMTOR4 HCFC1R1 ATP5F1C NEURL1 NDUFS3 ZMAT5 ZNHIT1 GLI4 MESP2 AHCYL2 MAP2K6 GSTK1 DCAF11 RPL7A HSD17B10 USE1 NTHL1 HSD11B2 MVK SIPA1L3 DAB2IP ENPP3 FMN1 CCNQ RFXANK MED18 C1QBP MRPS16 NDUFAB1 CISH UBE2M HECTD3 PRDX2 RHOC FRK PEX13 CCDC137 GLCE PLD1 JOSD2 ZNF69 RCC1L
Column: 41467_2021_24470_MOESM6_ESM.xlsx-C2-Unnamed_9
Caption: Data 3

Genes (95): YTHDC2 APAF1 EPC2 CHD7 MGA ZNF827 DIP2B STAM2 CDK12 FRMD3 USP6NL MTX3 ASPH OXR1 DPP8 BMPR2 ZFPM2 ZFYVE16 ZNF284 RO60 ARHGEF12 CASP8AP2 LNPEP LONP2 SLC25A40 MAN1A2 TAB3 RFX7 KIF3A UBE2W LRRK1 LRRFIP1 NUP160 SMARCAD1 HECTD4 LRCH1 FCHO2 ASH1L HEATR5B BMI1 SAV1 STARD4 MTRR CHAMP1 PCDHGA11 TJP1 NSD3 EDIL3 ZNF100 LMBRD2 PJA2 JAK1 PLSCR4 MDN1 EAF1 MIS18BP1 ZMIZ1 STAG2 ATF1 ADAT1 RCAN3 TENT4B LYST CMTM6 UBA2 ZNF8 SUCO SRPK2 CFAP97 PCDHGB3 RBM26 HIVEP1 CMTR2 RICTOR RC3H2 JADE3 RGP1 ACTR2 HCFC2 MATR3 GNA13 SECISBP2L RSRC1 RNF6 CAPN7 ABHD18 SMAD1 ATG2B ZBTB39 ZNF407 AKAP11 AQR ZNF236 ALS2 ERCC6L2
Column: 41467_2021_24470_MOESM6_ESM.xlsx-C3-List_of_genes_in_cluster_3
Caption: Data 3

Genes (93): KLHL8 SOCS4 CHM ZBTB44 MAPRE2 FANCM SMC5 BAZ2B SEC23A KITLG STT3B SON ANKRD50 PDZD8 WDR7 NAA16 ZNF518B SERINC3 NEU3 PPIP5K2 SKIC3 ATP13A3 POLK DHX36 GMCL1 ZBED6 MAP3K1 RPGRIP1L USP33 ARHGAP42 ACER2 BCOR LPGAT1 HECTD1 TMED8 HOMER1 AKAP10 GABPA STRN3 ZKSCAN1 ZNF699 RC3H1 HIPK3 DYRK1A BCLAF1 KMT2E HBP1 ABCE1 ZNF257 LMAN1 ARSK MRE11 HIPK1 GPRIN3 ZNF808 LIN52 ZNF273 ZMYND11 LPCAT2 FKBP14 TOPBP1 AGTPBP1 RBL1 VPS13C FAM168A C2CD3 UBR1 CPEB3 HECTD2 SHPRH RNF19A ANP32E PCDHGB4 MANEA ROCK2 TAOK1 SRSF10 ATAD2B EME2 HMGXB4 TRRAP EXOC6B TBC1D12 RSPRY1 ZSCAN12 KLHL11 EPS15 SEC24A CERT1 RBM12B FRS2 DDHD2 NEK4
Column: 41467_2021_24470_MOESM6_ESM.xlsx-C3-Unnamed_1
Caption: Data 3

Genes (92): ZNF770 ATF2 ARID2 PPTC7 PCNX2 RIMOC1 PTPN11 PHF20L1 TGFBR1 EFCAB13 PRKAR1A MBNL2 KRR1 SLK SP3 MOSMO TRIM56 RP2 MAPK8 ATP10D DNAJB14 GCC2 BARD1 UBN2 CCDC186 HYCC2 ATXN1 CPEB2 OTUD4 NHLRC2 NCOA1 CRLF3 FNDC3B GCLM SAMD4B BLTP1 PRRC2C TOR1AIP1 ZNF484 GPR180 BMP2K RBM43 IQGAP1 GCNT4 CCSER2 HIPK2 BRD3 SRSF11 CFAP418 ADNP USP9X FOXO3B ZNF217 KAT6A CPNE8 BTAF1 FAM199X ARID4A ZNF708 UTP20 ZNF432 LRCH3 MORC3 KLHL42 NEK1 ZNF354C RB1CC1 CPNE3 OSBPL8 PCMTD1 SCYL2 IPO7 ATP2A2 HEATR1 ANKRD12 MBNL1 PLEKHA8 ARHGAP21 LRIF1 PRRG1 GTF3C4 OSBPL11 NUP58 VGLL4 ATR CLOCK PRKD3 BAZ1A PLEKHG1 NIPBL RANBP2 MON2
Column: 41467_2021_24470_MOESM6_ESM.xlsx-C3-Unnamed_2
Caption: Data 3

Genes (96): EXOC8 KIF27 DCK HERC3 MSI2 ITPR2 NAB1 RAPH1 FSD1L ZNF121 CDC73 MAN1A1 PAN3 FNIP1 ARAP2 MAPK6 ZNF92 PIK3CA N4BP2 CMTM1 PIKFYVE ANKRD36B REL GARRE1 ACBD3 ZNF318 CDK17 UGCG DNAJC10 PRDM2 CDKL5 UBA6 GLS TAF9B VPS13B NEDD1 GOLM2 PRKG1 GNAQ NBN DCBLD1 B4GALT6 ARPP19 SPATA13 KIF2A BOD1L1 DCP2 WDFY1 SYNJ1 ATRX ARID4B USP38 DMXL1 ZNF304 TMEM245 EPG5 NBPF15 ITGB8 RB1 DOP1A ALG10 UBR5 TAF4B LATS1 POMK GSTCD ZKSCAN8 BLZF1 APPL1 ARK2N XPO4 TNPO1 ESF1 MAP4K3 HOOK3 CARNMT1 PKN2 RASA1 PDS5B LYSMD3 GXYLT1 THUMPD1 MED23 PDE3B ZNF221 RASAL2 TRIM33 KLHL28 ARFGEF2 TMEM67 C5orf24 DENND4A ARL15 PGM2 UBR3 RPS6KA3
Column: 41467_2021_24470_MOESM6_ESM.xlsx-C3-Unnamed_3
Caption: Data 3

Genes (92): TPR STK26 CRIM1 ZMYM5 MIGA1 BTBD7 ZNF275 HELB ZNF81 DMXL2 ATP2B1 XPOT EPC1 PLEKHA1 SP4 CDC27 TCF12 CDC50A CLASP1 MED13 RSF1 SLC25A46 XRN1 NFAT5 ADAM17 PDS5A ZNF426 EXOC5 FNDC3A TRIM37 SCAMP1 CCDC39 TRDMT1 G3BP1 ZBTB38 WDFY3 FOXN2 LRP6 MIB1 ZSWIM6 FGD6 ALMS1 PCNX4 WDR36 REV3L ARL13B MED14 DDI2 BLTP3B STXBP4 EP300 UBXN4 RAPGEF5 MFAP3 SCAF11 B3GNT2 SPICE1 SMG1 LRP12 TAF1 ANKRD36 ENTPD4 ZNF570 FZD6 ZNF148 MASTL SMCHD1 DARS1 BROX MMS22L MPHOSPH9 PHTF2 RPS6KA5 BDP1 MBTPS2 PIK3C2A AFG2A ERBIN ZNF117 MINDY2 KLHL24 RAB18 RRM2B RAB11FIP2 CHML VCPIP1 MEF2A PCDHGC5 ZNF551 MTR TTBK2 ZNF267
Column: 41467_2021_24470_MOESM6_ESM.xlsx-C3-Unnamed_4
Caption: Data 3

Genes (96): TSPYL4 DENND11 SLC12A6 MPZL3 TET3 MAP3K5 LTN1 TUBGCP4 NEK7 RNF144A MTMR6 ZFC3H1 DIS3 BRD10 COG5 INTS6 ZDBF2 CBL AP4E1 DCUN1D1 ZNF354B SENP7 WDR47 PCDHGC3 DGKH HACE1 SAMTOR TNRC6B PLCXD2 EBLN2 KIF13A AKAP13 NCOA2 CSRNP2 BIRC6 ZYG11B ACAD11 TRAPPC8 ZNF322 RNF38 LCOR PRKCE BAZ2A GTF2H3 INO80D ZBTB11 SEMA3C ATE1 ZDHHC21 LCORL BACH1 DDX21 IGF1R PHF3 TANC1 SYNE3 ZNF765 ZNF736 RAPGEF2 FAM13B KLF12 RPS6KC1 TCP11L2 CEP97 GALNT4 CCP110 UTRN USP32 YTHDF3 TRUB1 MYSM1 SNRK GPATCH2L NR2C2 USF3 FYTTD1 ERC1 RAP2C TASOR2 MYLK4 CHD9 ADAM9 UFL1 PRKAR2A USP49 CFAP126 AFF1 RAP2A NUP155 TMX3 PUS10 ACAP2 CPLANE1 MED13L FBXO21 NUFIP2
Column: 41467_2021_24470_MOESM6_ESM.xlsx-C3-Unnamed_5
Caption: Data 3

Genes (92): GAN MAP3K2 RFX3 RAP1B CLINT1 KMT2A ATAD2 ZNF800 TNS3 MOB1A SLC30A7 RAB33B TRIM44 MACF1 ZNF791 SPRTN PDP1 FBXL3 HSPA13 CCNT2 PPP4R2 WWP1 ERV3-1 DAAM1 ERCC4 SOAT1 TRIO CCNT1 CLASP2 NBPF10 DENND4C CHD1 ARL5B EFR3A ZC2HC1A SMAD5 PPP1R12A LPP BBX ELK4 CPEB4 EDEM3 SPIN4 GPATCH11 MBD5 IKZF4 AP1AR EIF2AK2 ATAD5 TEAD1 SETD7 SLC16A7 ZNF347 NCAPD3 NBPF1 MBTD1 TMTC2 ZDHHC20 GAS2L3 ZNF654 TRIM23 SREK1 CEP350 ZFX GOLIM4 ZBTB26 DDX60 CCNI ICE1 ZNF281 STK38L ZBTB1 ASXL2 STRN CPD PDE3A SNX16 ZBTB34 NKTR ANKRD26 CEMIP2 HDX GCNT7 MEGF9 DCAF17 YAP1 DCAF1 RBL2 CEP152 SETX TMED7 TUT4
Column: 41467_2021_24470_MOESM6_ESM.xlsx-C3-Unnamed_6
Caption: Data 3

Genes (90): ZDHHC17 XPR1 IPMK IKZF5 RECQL LRRC40 DENND6A ADAM10 RIF1 TAF2 ZNF107 ATXN1L INTS2 HLTF RIC1 LIG4 SNTB2 USP13 DDX3X CARF KANSL1L CEP135 SMC4 ZC3H13 NEMF TTC33 UHMK1 SRFBP1 EMSY RALGPS2 CEP290 UTP14C SIRT1 MYO9A ARHGAP5 FNIP2 SMARCA2 GANC PTAR1 PAQR3 AFF4 RUFY2 POGLUT3 HEATR5A STAG1 BRAF KAT6B SLC5A3 RNF169 ABRAXAS1 GOLGA4 ZNF106 CSNK1A1 KCTD20 PCMTD2 GPR75 PRKAA1 POFUT4 DNAH1 ATXN7 FBXO5 TGFBRAP1 RANBP6 NEMP1 TMOD3 CSRNP3 ARID1A SLC25A32 BLOC1S6 NMD3 TMTC3 PM20D2 SLC39A10 ELF1 ZNF471 ZBTB33 G2E3 COBLL1 AHCTF1 WDR44 LYPLA1 BRWD3 ZNF718 SPEN TMEM123 HERC1 KMT2C TOPORS AGO3 ZNF644
Column: 41467_2021_24470_MOESM6_ESM.xlsx-C3-Unnamed_7
Caption: Data 3

Genes (94): FOXO1 TUT7 QSER1 SATB1 MATCAP2 UBXN7 CLIP1 SNX13 SLC10A7 BPTF AEBP2 RPE SLC25A36 DPY19L3 SF3B1 ARL5A BICRAL TMF1 DOCK1 EPM2AIP1 ATP11B ARID1B PTPRG ROCK1 ZNF608 HELZ PAPSS1 LNPK JAK2 C2orf69 ZHX1 FHIP2A SOS2 DDI2 WRN ITSN2 USP25 SBF2 TNKS2 TRPM7 SMURF2 PNPLA8 ZBTB37 BRWD1 STK3 ZNF430 ETV3 PDPR PCDHB10 ATP11C USP34 ZMYM4 ASCC3 SLC71A1 LCOR ANKRD17 SPOPL NUP153 DOCK9 RBM27 MAN2A1 BLTP3A PLEKHM3 RABGEF1 ANKIB1 ZCCHC2 ZNF460 PHACTR2 TBC1D23 ZNF280D TBC1D4 NCKAP1 ATOSA KIAA0825 CCNE2 SLC4A7 SLC38A2 SERINC1 JMJD1C FAM76B HAUS6 MOSPD2 IFT80 LACC1 PPP4R3B PCDHGB6 SUZ12 ZNF510 MEX3C ESCO1 WNK1 ZBTB41 TNRC6A ZNF37A
Column: 41467_2021_24470_MOESM6_ESM.xlsx-C3-Unnamed_8
Caption: Data 3

Genes (92): SCAF8 ZNF292 KIDINS220 SGMS1 RCBTB1 PHIP SOS1 MAP4K5 CCNJ FUBP3 PCGF5 THOC2 TET2 PCDHGA4 AAK1 ZFR PTPN22 MFHAS1 KIAA0586 RAB3GAP2 NPAT TOGARAM1 PHF6 DPY19L4 WASHC4 KBTBD7 HMBOX1 MAB21L3 NOTCH2 CCAR1 ZNF280C FBXO30 REST EEA1 RAPGEF6 MALT1 ZNF611 COG6 KDM6A NF1 RAD54L2 ATP7A DMTF1 ZNF614 CHD6 STOX2 SKIL TSTD2 PBRM1 CTDSPL2 PEAK1 MTMR9 CNOT9 ZNF860 ZNF621 MRTFB SLC38A7 PHC3 CRK FMNL2 DICER1 LRRC58 ZNF680 OTUD6B ATF7IP TBC1D14 JRKL PDPK1 KIF5B FUBP1 SOCS5 SDE2 FEM1B BBS10 ZNF41 APC MGAT5 LEMD3 FAM91A1 LMLN MKLN1 RASA2 GABRR2 MLLT10 MAML2 GTF2A1 NBPF9 ABCC4 GPATCH8 ERO1A ITGB1 ZNF660
Column: 41467_2021_24470_MOESM6_ESM.xlsx-C3-Unnamed_9
Caption: Data 3

Genes (165): TEK FEZ1 ANKRD34A TGFB1 MFGE8 SWAP70 ZBTB47 NLGN2 BICC1 FLT1 STC1 ARMCX1 BNC2 MAP3K12 STARD9 CMTM3 GASK1B LAPTM5 SRPX ARHGAP10 TRPC6 RELL2 FMNL1 NOTCH3 PAPPA CBX6 DOCK4 ETS1 MAF NPTXR OLFM1 PROK2 GIMAP8 ITGA10 B3GNT9 MCF2L2 PARVG GALNT18 PARVB PRSS23 ARHGAP45 LRRC32 CCN4 LYNX1 CADM1 FXYD6 MOXD1 ELMO2 NR2F1 RAMP2 SFMBT2 ARSG CHN1 LPAR1 MAP7D3 ARHGEF15 ARHGEF10 GJC1 MPPED2 SOX7 S1PR3 MR1 CYP1B1 RNF166 TGFBR2 SNCA SESTD1 PLCG2 MXRA8 CERS4 ENAH RGS19 FGD5 COX7A1 LIX1L ZAP70 GPR85 QKI RBMS3 GUCY1A1 PTK7 BATF3 OLFML2B KCNN3 TBC1D9 APBA2 OLFML3 PLTP SLAMF1 KLHL2 SYT11 CBFB BCL6B AIM2 SOBP RAMP3 SERPINB9 NCDN GRK3 SYCP2 TLR6 PLXNC1 AMPH OGFRL1 ANKRD6 PSTPIP1 LRRK2 FADS1 NRROS CDH6 NIN COL6A3 PALMD ZNF467 KCND1 ZNF618 DTX3 GIMAP4 KLHL3 CD93 FAM219A SLC8A1 TMOD1 RIPOR2 DSE MEIS3 GDPD5 ELOVL4 CREB5 COL12A1 MAMLD1 CDH5 CDR2L CAV1 EBF3 AASS USHBP1 FAM234B HOMER3 CYLD PKD2 IL21R SAMD4A TMEM43 ADAMTS2 PMP22 TIMP2 LAIR1 FBXO2 FSTL1 CREB3L2 PCDHAC2 FXYD5 MEX3B WNT6 PXDC1 RASAL3 MAP3K7CL NXPE3 SEC14L1 GFOD1 IFIT5 PDE4B TMEM140 EMB
Column: 41467_2021_24470_MOESM6_ESM.xlsx-C4-List_of_genes_in_cluster_4
Caption: Data 3

Genes (165): A1BG OSM TSPAN9 LHX6 ADGRB3 GNG11 CARD8 ACVR1 TRANK1 SEMA6C C1orf198 ELK3 TAP2 TMOD2 IL12RB1 NLRC3 NOTCH4 NDRG4 RASGRP2 GNAL MAST4 CYRIA SYNGAP1 LPCAT1 CD28 SHANK3 SOX5 ARHGEF17 SH2D2A TRNP1 NOVA2 KSR1 SPART FGF2 HIC1 DAAM2 KIFC3 ZNF831 ADCY3 SLC35G2 DTNA LDOC1 CYTH4 RBMS2 GPR146 TRAM1 SLC7A2 COL8A1 FAM184A CSF2RB EIF5A2 SHROOM4 TMEM64 NDN MID2 SELP ZDHHC15 RIC3 DDR2 COL4A2 FIGN MYLK SEMA4C CYYR1 SASH3 GRAP2 CFI ESAM PREX1 SYNPO2 AOC3 FOLH1 RBMS1 ANXA1 SPARCL1 FGFR1 IL7R DPYSL2 MCC ARHGAP9 CPLX1 DACT3 AP1S2 RADIL KIAA1614 EVI2B FAM89A CALU LPXN CNN3 EHD2 RAB39B KMO SHC3 CEP19 THY1 LARP6 P3H1 COL6A2 COL5A2 LRRC4B COL4A1 NR2F2 MAN1C1 F2RL2 GIT2 KLHL5 CIITA HAVCR2 TTC7B DZIP1 LEPR PTP4A3 WSB1 KIAA1549L NLRP1 IL33 FGD2 RCBTB2 IFITM2 C1S PRXL2C FLT3LG ROBO1 RBPMS DYNC1I1 FKBP7 MICU3 SLFN12L HIF1A COL1A2 ITPR1 PTPRC FCAR B4GALNT1 DNAAF9 GLI3 THSD1 ZNF521 TAL1 ITGAL TRAM2 BICD1 BEST1 LCA5 RASL12 DMPK LIMCH1 PPP3CC PDE1C PLPPR4 DBN1 ACAP1 HLX SLFN12 MTCL1 AHNAK2 BGN BMX CCM2L TMEM273 JAK3 DPYSL3 GREB1 PDLIM7
Column: 41467_2021_24470_MOESM6_ESM.xlsx-C4-Unnamed_1
Caption: Data 3

Genes (162): MRAS CHST10 CHSY3 TFPI DLG4 GRK5 AMOTL1 FLT4 ZFP36L1 RGS4 NUMBL BRSK1 EGFL7 GNAO1 EBF4 C5 GIMAP2 LAMC1 CSPG4 CEP120 OBSL1 EOGT TSHZ2 RAB8B CD200 DLC1 RIPOR3 FADS3 PIP4P2 IQSEC3 IL6ST SDK1 DNAJB4 INPP5D PRKCQ C16orf54 TCF7L1 INPP4A FILIP1 AQP3 NRP1 RILPL1 PRPS1 TXK CHST15 KCNE4 NAP1L1 CIBAR1 PYHIN1 USPL1 PHF21A VAMP5 ROR2 TNFRSF19 NCKAP5L CAVIN1 SYPL2 FBN1 SH3PXD2B FES SV2A FAT4 STARD13 GPR162 RSPO3 SNED1 SERPINF1 RIMKLB BST2 KLHL29 SIPA1 TSPYL5 MAP4K1 LAX1 CD84 ADCY7 IGFBP7 GNB4 CD81 TBX2 KLRG1 TRAF1 SEC14L2 PLCL1 RAB29 SLC15A3 CD5 TTC39C SNX10 P2RY8 PLXDC1 PCED1B GRID1 NTN1 CBLB CXCL6 CLMP CLDN5 CYGB ARMC2 ANXA5 CD2 TCEA2 CAV2 DOCK11 NRN1 PRKD1 CCDC136 TP53INP1 SAMSN1 PLPP7 APH1B IGDCC4 KLHDC8B VIM SIT1 TRIB2 ANO6 COL5A3 VASH2 TNS2 CRTC3 SACS PTPRS SAMD8 FBXL7 SYNM AIDA PIK3AP1 HIP1 KANK3 SRGN ST3GAL2 GPSM1 CPED1 IL3RA LDLRAD3 SH3BP5 CARMIL2 ADGRE2 TNFRSF1B RASIP1 BACE1 HEYL DSTYK FAM120C TGM2 ARSI ADGRB2 TESC LUM IL16 HMCN1 SERPINE1 AHR CAVIN3 GIMAP1 ARID5A OAS2 VCAM1 PLEK RUNX1T1
Column: 41467_2021_24470_MOESM6_ESM.xlsx-C4-Unnamed_2
Caption: Data 3

Genes (167): TLR1 ICA1L LSAMP SCD5 ZIK1 ITGA4 CD27 PACC1 VWF NRXN3 GPR65 TTC28 CDC42EP3 SIRPG TRPC4 VASN ENPEP GABARAPL1 LMO4 TRPV2 NHSL2 ANKRD44 CCDC102A TBKBP1 COL27A1 MEIS2 IL15 ALOX5 OAZ2 KCNQ3 CLSTN3 RESF1 BTBD19 TUBG2 SH3BGRL ADAMTS12 HYCC1 ARMCX3 NR3C1 C1QTNF1 HHEX STK10 DST RBPJ CLIP4 CACNA1H ARHGEF6 RAB23 DPP7 STAT5B CLIC2 DSEL NOS3 SCARA3 PELI2 EVA1B PCDH12 KIF26B GPR4 DIXDC1 RCSD1 EPAS1 ITPKB CLEC14A ST3GAL1 CALD1 CAVIN2 PALLD C14orf132 IL12RB2 ANK2 CASP4 VEGFC SLC10A6 LHFPL6 GALNT14 PCDHB5 YAF2 ENPP2 SHISA4 TNFSF14 CMTM7 PLEKHO1 CLIC4 PTPRB WDR19 KCNT2 DIPK1B TESPA1 LILRB1 ZEB1 ATM CACHD1 GPSM3 APOBEC3F LTBP1 LMOD1 SPN PLEKHO2 CCDC85A DYNC2H1 PIK3R5 GBP2 TBX21 GEM SEC22C MNDA STAT2 ITGA7 DPYD MSANTD4 ECSCR BTK ACKR3 GAS7 STX2 THSD7A FAM124A PRICKLE1 PPFIBP1 ITGAM FUT8 PIK3R3 MAP4K2 CHSY1 GPX7 SPIRE1 EBF1 GDF11 ANXA6 SLC41A1 LYN LCP2 SOX18 CPQ SNAPC1 TIAM1 PHACTR1 TECTA GPX8 ROBO4 HS3ST3B1 HCAR2 TOX2 RBPMS2 MEF2C PROS1 TRIM22 CD3E ELOVL5 RFLNB MDGA1 PTPN12 TNFAIP8 ALPK3 ARFGAP3 TLR4 WIPF1 CTIF PALD1 TRPS1 GPCPD1 PXK SLC22A17 ITGB3 TLL1 ZYX
Column: 41467_2021_24470_MOESM6_ESM.xlsx-C4-Unnamed_3
Caption: Data 3

Genes (169): FER DPEP2 ANGPTL2 SLC4A3 KCNJ15 CDH11 ARHGAP29 SAMHD1 ZNF385A FBXO17 RASL10B VAMP1 NBEA ARHGEF3 TAGAP MAP9 GPR155 RHEBL1 KL MTSS2 TMEM169 ORAI2 CD274 MAPK12 GBP4 SULF1 PCDHB16 IFI44 WASF1 EXTL2 RNF213 S100A4 KLHL14 GIMAP7 CEP170 LAMB2 ADCY4 RORA THBS2 ESR1 MICB SCN3A SNX18 PDE2A C1orf162 POU6F1 GRIP2 POLN RAB34 GJA5 ZNF697 DDHD1 CREBRF NFASC CHST2 TGFB1I1 RGS7BP EVI2A CYTIP BTN3A1 ZBTB25 MSRB3 RTL8B FBXO41 C16orf86 DKK3 CC2D2B IRF2BPL SUSD6 ZBTB46 TMEM255B CFP ADA ARHGAP15 FAM162B PPT1 MTCL3 CORO1A RNF24 CDYL2 BCAT1 RAPGEF4 ZBTB32 COXFA4L2 DEGS1 PDCD1 PLXND1 GBP5 TGFB2 TRAF3IP3 LAMA5 LAT2 TBC1D19 SPACA6 KANK2 ZEB2 BHLHE22 MDFIC MCAM TCEAL7 BHMT2 BNIP3L SELENOM IRAK2 PODXL SELL COL18A1 FAM78A ST6GALNAC5 MAP3K3 SEMA3A SP100 HRH2 MAP3K8 JAKMIP1 DAB2 FADS2 MEDAG MFNG TET1 PTPN7 LOXL1 CDK14 MCTP1 PACSIN3 SP110 ARHGAP23 CDH19 AFAP1L2 BLVRA CRISPLD2 SLC23A2 TM4SF18 SKAP1 TRO LAYN PCNX1 TTLL7 ATP2B4 AVPR1A FAM167A ITPRIP FAM171B BTN3A3 ASAP1 GLIPR1 TUBB6 NEDD4 LRRC4C TRPV4 GRAMD1B RTN2 SMARCD3 CDH2 SPI1 ZNF853 SGIP1 TMEM71 KCNA3 GMFG A4GALT PLXNB3 VWA1 ANTXR1 CRISPLD1 KLHL6 CALCRL DENND5A SHE
Column: 41467_2021_24470_MOESM6_ESM.xlsx-C4-Unnamed_4
Caption: Data 3

Genes (160): MX2 MRC2 ZNF548 ZHX2 A2M DCLK1 RAC2 LEF1 IL1R1 ZNF333 TNFAIP2 SYNE1 SH2B3 SAMD14 ARHGEF25 MCRIP1 SCARF2 NAP1L5 HACD4 CA11 VAV1 PRKCB SNX20 SORCS2 PDE1A JAM3 IL34 SNX29 EPHB1 RAB33A PLCB2 CD40LG OPRL1 LDB2 SPON2 GIMAP6 S1PR4 PABPC4L SLC6A6 HOXB4 AMOTL2 EGFLAM LTBP2 SLA2 ECM1 ABCA1 PDE1B FRMD4A FGF13 PRPH2 HDAC7 THBS1 CNOT6L RAPGEF1 KCNJ8 SHC2 PTBP2 PDGFRB CNTNAP1 ADAMTS9 FAM20A CSGALNACT1 CAMSAP2 MCFD2 RUNX3 ANGPT1 IFI16 PIK3CD CLIP3 DENND5B TBC1D10C BOC STON1 SERPINI1 MYO1G NAB2 LRRC8C HPS5 DAPP1 LGALS1 KDR PHLDA1 FNDC4 VTN TTYH2 BMERB1 CSRP2 AXL HCST RHOBTB1 PLEKHF1 ELMO1 RAI14 NLGN4X ZNF569 FMO3 AKR1B1 FGF12 ADAM33 NES RHOJ COX4I2 PDE7B S1PR2 HSPB2 CARD6 USP51 PPP1R16B STK32B PDLIM4 DYSF AGAP2 HVCN1 SEMA4D TNFRSF8 ATP11A PEA15 TCEAL3 F8 TSHZ3 SLC6A1 MB21D2 TRERF1 ECM2 ADGRF5 TPST1 TBCEL FAM20C DRAM1 GAS1 TRAT1 MLLT11 SLAMF6 SNCAIP CELF2 CACNA1C TMEM204 STMN3 NUAK1 GNB5 SNN PCDH18 KCNAB2 SYDE1 RDX C21orf91 ITGA1 TPM2 WNK3 CD44 CCDC141 CEP85L TNFAIP6 FAM13C FUT1 PNMA1 ARID5B MKX TPM4 PKIA
Column: 41467_2021_24470_MOESM6_ESM.xlsx-C4-Unnamed_5
Caption: Data 3

Genes (166): ADAMTS10 BATF PCDHB15 SLC12A4 PREX2 NKD1 DOK5 SPNS2 SPARC TMEM200B TCF4 SP140 KIF3C BTN2A2 FLI1 IFFO1 TMTC1 MAP1A PALM2AKAP2 SCPEP1 HDGFL3 CR1 TSPAN4 TSPAN11 PPM1M EVA1A ICAM2 PIAS3 PTPN13 HSPA12B CHST11 ZFTA RHOBTB2 HS3ST3A1 GNB3 VGLL3 ADAM23 CSGALNACT2 TMEM154 PDE10A PJA1 PLS3 IGFBP5 PLCB1 PRKCH GPC6 GAMT COL14A1 MTCL2 IRAG1 S1PR1 PCDHGB7 SRGAP2 CD40 CDC42SE1 SETBP1 PHC1 RASSF8 EID2B SLFN5 ANO2 MSANTD3 FYB1 GUCY1B1 NID2 SLC4A8 NCOA3 GNG2 EMP3 SLC39A13 FMNL3 LPIN1 EHBP1 CRMP1 MED12L UBASH3B ABCC9 CHRDL2 NRP2 SERPINE2 IKBIP CIMAP1B PACS1 TIE1 PLAAT3 CASS4 PKN1 FSCN1 MMD GRAP TM6SF1 SUSD3 ADAMTS5 GLCCI1 CHL1 SH3RF3 IGFLR1 NFATC1 CUBN LIMD2 HIVEP2 IL1RAP FLNA SLC39A6 CTHRC1 MFAP2 OSMR TFEC PTPRZ1 GREM1 AEBP1 GJA1 FHL3 ZNF154 MACF1 B3GALNT1 STAT4 PYGO1 IQSEC1 SLC16A2 PLPPR2 SESN3 CYP7B1 COL5A1 ITGAV APOBEC3D ELOVL2 FZD4 MPDZ FBXO10 APOL1 EVC APLNR SIX4 NXN JMY HSPG2 APBB1 RAB3IL1 GGT5 PHLDB2 MMP17 DOC2B SLC45A1 PLXNA4 FHL5 SLC9B2 UBE2E2 ITGA9 BRD3OS EML1 RASA3 CD34 THEMIS2 HAPLN3 CSDC2 PLEKHA4 AMIGO2 RAPGEF3 DOCK2 HTRA1 ARHGAP31 CYBRD1 POGLUT2 BIRC3 ARMCX2
Column: 41467_2021_24470_MOESM6_ESM.xlsx-C4-Unnamed_6
Caption: Data 3

Genes (166): ABCC1 ZNF543 BIN2 C1orf216 SLC35B4 AKT3 EVL TMEM156 CD96 ADGRA2 MXRA7 LSP1 EHD3 NEB GOLGA8A TMC8 PTHLH SMO TBXA2R LCK PCDH17 CTSK SCRN1 PEG3 BAG2 SGCB RILPL2 ACTA2 EDNRB ABTB3 ADAMTS7 FAM167B RECK SERPING1 DOCK8 MAP4K4 KYNU FAM114A2 PDGFB MEIS1 PCDHB7 TXLNB CNTNAP3 LAMB4 HOPX SLC16A6 HEY2 PXDN ANKRD29 IFNAR2 GPR137B TCEAL4 WWC2 RAB31 CFL2 SLC35F1 RABGAP1L GLT1D1 RUSC2 OSTM1 ZNF532 CERCAM RYR2 CARD11 HECW2 PELI3 CECR2 PRNP ARHGAP30 FAM110B MYCT1 GUCY1A2 ADGRL4 TIAM2 TGFB3 COL16A1 RASGRP1 PEAR1 CCDC69 CGAS ADAMTS1 PECAM1 TNC KCNIP3 RFTN2 TLCD5 STK4 RAB12 ARMH1 RASGRF2 PML NEXN CD38 ZNF25 COL15A1 STOM ADAMTS3 EPHX4 IL2RB CNTRL PARP15 SLC29A1 FRY POPDC1 GNGT2 FBLN5 VASH1 PPM1F GSDME FOXF1 REM1 TMEM91 SMIM29 SSH2 ANKDD1A HERC5 IPCEF1 EDEM1 FGF7 TAGLN CCDC88A PIP4K2A NRCAM ACSL4 MAP3K20 SIRPA PNMA2 IL10RA TNS1 LMCD1 SGTB TMEM47 ENG RFTN1 ZNF671 GYPC FAM117A ZCCHC24 PEG10 RAB6B ANK1 ITK ADGRL2 MYCBP2 FYN LBH BICD2 SH2D3C COL6A1 DOK3 ZNF382 CREM TLN1 JAZF1 MSL3 CHRD KLF7 ATP8B4 KIRREL1 CD247 TGIF2 ASXL1 CCDC3 PRDM8 GPM6B SELPLG
Column: 41467_2021_24470_MOESM6_ESM.xlsx-C4-Unnamed_7
Caption: Data 3

Genes (167): SLC25A53 CPT1C HSD17B14 CMYA5 FILIP1L ADAMTSL4 ARMH4 AKAP12 RASSF2 DZIP1L GRAMD1A STK17B SCN1B DNAJB5 CLEC2D CYBB CHST14 RAB3C PTPRM AOX1 SLC9A9 ADA2 TAFA5 RHBDF2 EDNRA TDO2 PPP1R18 TDRP RIPOR1 GIMAP5 GDAP1 PDZD2 RASSF5 PBX3 CRIP2 COPZ2 TLR2 HABP4 MN1 STXBP1 CNRIP1 HIVEP3 IKZF3 FKBP10 AFAP1L1 ELL2 PSIP1 DOCK10 APBB1IP ARL10 MXRA5 P2RX7 DIPK2B WWTR1 SCN3B XAF1 ETV1 KAT2B INHBA HHIPL1 HEG1 CD3D VSTM4 UBASH3A GATA2 APOL3 ARHGAP24 GNAI2 PGF RGS5 MYL9 CORO6 ACTN1 ZNF366 C1R TUBA1A HGF SLFN11 BASP1 CHST3 LAG3 GBP1 ZNF667 NIBAN1 PLPP3 ABCD2 HTRA3 HCLS1 PITPNC1 NSMCE3 SFXN3 RERG FCHSD2 SPRY1 ANGPT2 SDC2 SALL2 CD109 CALHM5 SLCO2A1 MAP6 KIF17 PRRX1 FRMD6 EID1 HLA-DOA ENOX1 CACNA2D1 LRRC70 APOBEC3G PDZRN3 RTL5 FJX1 FOXP3 ZNF512B TSPAN2 CYP2U1 ITGA5 DGKG LOX TIMP3 RIPK2 CNR1 WASF3 UBE2L6 FAM241A RPS6KA2 STARD8 GABBR1 PAM SLC43A3 CD53 ABLIM3 IFITM3 CLDND1 PARP14 NCKAP1L ABI2 WDPCP C2CD2 MCUB PDE4D PHTF1 GAB3 EMILIN1 SPOCK2 IL27RA DCHS1 FGFR1OP2 VAT1 CLEC7A ALDH1A3 WDFY2 BCL9L DNAJC18 UBTD1 TRPC1 LOXL3 DTHD1 MRGPRF BRMS1L ZNF582 BNIP3 DCLK3 TBC1D15 TMEM131L CCR6
Column: 41467_2021_24470_MOESM6_ESM.xlsx-C4-Unnamed_8
Caption: Data 3

Paper: PMC8275683 (part 4 of 5)
